Paper: PMC12857409
Gene lists read by software from the paper's tables and supplementary files (Rummagene). Names were converted to human gene symbols, whatever the organism studied; row order is not kept.

Column: mmc1.pdf-11-Unnamed_7
Genes (5): FUT1, KCTD14, LAMP3, OTOF, RSAD2
